Paper: PMC12271396
Source: Rummagene, which extracts columns of genes from supplementary tables. Genes are given as human symbols even where the study used another organism, and not in the table's order.

Column: 42003_2025_Article_8496.nxml-Table_2-Gene
Genes (9): MTHFR, CHRNA5, CYP3A4, VKORC1, CYP4F2, SLCO1B1, KIF6, XRCC1, CYP2B6

Column: 42003_2025_Article_8496.nxml-Table_3-Gene
Genes (6): MUC16, KLK2, FCER1G, CDKN2B, ACKR1, HFE

Column: 42003_2025_8496_MOESM4_ESM.xlsx-SuppData1-PGx-Gene
Genes (357): CBR3, MYLIP, ABCG2, AHR, HTR1A, CYP3A4, ADGRL3, IL6, CDH2, CHRNA7, GGH, PIP5K1C, SLC22A12, GALNT18, HTT, NR1H2, SLC30A9, GRK5, ABCC4, INVS, ARHGAP28, ADCY2, SLC6A4, SPG7, PICK1, NR1H3, CRHBP, C6, SLCO1B3, DRD2, NR1I2, SLC29A3, GDNF, UST, TNFRSF11B, SYT1, PSORS1C1, SLIT1, SP1, CA10, NQO2, IPCEF1, HSD11B1, SH2D5, ETFDH, ABCC8, FGF2, CYP2C8, SERPINC1, KCNH2, CLCN6, KDR, VKORC1, SLC22A6, SLC1A1, PSORS1C2, INSRR, FUT2, CYP2F1, NCF4, CYP2A13, TGFB1, TCL1A, CYP2C9, ALDH3A1, ABCC1, APOE, PIN1, DGKB, GC, AGTR1, RUFY2, HTR1B, KCNQ5, ERBB2, ASPH, IL4, TAPBP, OPRD1, CACNA1C, INSR, IL18, CALU, IGF2BP2, HNF4A, RYR2, ALG10, HLA-DQB1, TACR3, GATA4, CNR1, CMPK1, PPARA, CDKAL1, GPX5, CTNNA3, COMT, CXCL8, C9orf72, MTTP, SLCO2B1, AXIN2, APOC3, TLDC2, HTR2A, VDR, ARSA, CRHR1, CTNNB1, CYP2D6, SLC7A5, KCNIP4, CRIP3, TRPV1, TAS2R16, PIK3R1, FHIT, P2RY1, CELF4, EIF2AK4, TYMS, SLCO1B1, ABCB4, CYP1A1, NEDD4L, GRIN3A, BDNF, ACE, CHRM2, GP6, ADRB2, LDLR, ULK3, IFNL3, MTHFD1, COL26A1, GRK4, GABRB3, YEATS4, TH, ASIC2, GRIK1, SLC22A3, GAL, ESYT2, PTPRC, ZNF385D, NCAM1, KCNJ1, SULT1A1, TNFAIP3, PTPRD, ACHE, NRG3, SCARB1, CPA6, TLR4, RRP1B, CA12, LRMDA, ADH1B, CUX2, TCF7L2, EGF, ALDH1L1, CHRNA5, MOB3B, IL11, PIK3R2, PTGS2, CNIH3, ANKK1, UGT2B7, CES1, XRCC1, TUBB3, CRP, SCN10A, OPRK1, DRD3, PON1, STX4, GRIK4, ETS2, CDK4, AQP1, SERPINE1, NR1D1, GRM3, RXRA, DUSP1, CRHR2, CYP19A1, STAT3, PRSS53, ADH1A, CDC5L, PRKCA, ADO, HTR7, HLA-DPA1, NTRK1, TXNDC11, GSTM5, CSMD1, SLC22A4, SLC22A5, HTR3A, ERCC1, P2RX7, CFH, SEMA3C, KLRC1, CYP24A1, SF3A2, SLC22A8, PTGFR, UGT2B10, ADRA2A, LY96, REEP5, KIF6, SLC2A2, HSPG2, ACSS2, IL13, AGT, FAAH, EPHX1, ARRB2, DPP6, CYP2A6, PGM1, LIPC, ADCY1, BAG6, EXO1, GPSM2, TLR2, AKNA, NTRK2, SLC15A2, TAAR6, PARPBP, VEGFA, NAT2, MDM2, ABCB1, SLC16A7, SLC39A14, DRD1, CSK, FBXL17, ZNF816, PNPLA3, AKR1C4, RRM1, IL4R, ATM, TLR3, SH2B3, DBH, TLR5, REN, SUMO4, CYP2E1, MTHFR, NOS3, CDA, ABCA1, CHRNA3, CHRNA4, NFKBIA, TXNRD2, FPGS, NBEA, CYP3A5, IL17A, CHAT, DOCK8, NR1I3, GBP6, PIK3CA, GLCCI1, LCK, PYGL, CYP4F2, GATM, REV3L, TPMT, ADH7, GABRP, GLDN, XRCC4, SLC18A2, HLA-DPB1, IL6R, FMO1, DDHD1, ABCB5, UGT2A1, MAD1L1, KCNJ6, SSBP3, CYP1A2, GSK3B, LEP, SLC22A1, FKBP5, ERCC2, NAT1, KAT2B, SLC28A2, CCL2, SLC6A12, LTA4H, SLCO1A2, ST13, CYP3A43, COL22A1, IKBKB, IL12A, PDYN, NOS2, GNB3, CRY1, C1orf167, MOBP, HMGCR, SLC28A3, SERPINA5, SV2C, ABCC2, PPARD, PEAR1, INS, CYP2B6, DTNBP1, HAS3, PTGES, PLA2G4A, TBXA2R, FDPS, PTPN23, PIGBOS1, DROSHA, GRIN2B, ABCC3, CETP, PDE3A, OPRM1, NUBPL, CYP7A1, ZNF565, SLC29A1, SLC28A1, AMHR2
